Source: Rummagene, which extracts columns of genes from supplementary tables. Genes are given as human symbols even where the study used another organism, and not in the table's order.

Genes (228): PDCD2L, RBFA, CBX8, DACH1, SLC24A3, LYSMD2, BBC3, SYNGR1, GPR162, CAMKK1, ARVCF, PFKM, KRT86, PTGES3L, MEIS2, MOV10L1, SLC26A11, LRRN4, RASGRF1, SLC9A6, BIRC2, ZNF814, ERICH6B, MAP3K10, FJX1, MIP, PGAP6, SLC7A1, ST8SIA2, MDGA2, PVALB, BTBD6, DMKN, SLC25A23, TEDC1, MMP15, ANKEF1, RTL10, PLPPR2, ZNF628, PPP1R12C, GALR1, MNT, ATCAY, CNFN, BAHD1, H4C16, RRN3, SPATA7, TERF2, TPM1, CBARP, FAM209B, MBOAT7, ASXL3, PALM, CDKL5, GART, ZNF597, ATP2A3, SLITRK5, THY1, TM9SF4, ZFP90, PIP4P1, GRIN2B, CSTF2, TBC1D3L, CDH13, SYAP1, LMO7, SPRED3, CBLN2, RANGRF, CCKBR, KLF5, HOMER3, CSNK1D, ATP2A2, ZG16B, PGP, MAFG, RASL10A, SHFL, CHTF8, CDK17, GDI1, DOK4, ABAT, KCNH6, LRRC37B, ATXN7L3, TP53RK, CTSF, DHRS13, MRPL10, CBX7, NAPB, LIG3, PPP1R37, TMEM191C, MAP1S, NOL4, BCR, EDN3, TP53TG3D, TIMM29, TDRD9, ENOX1, ANKRD13D, SPATC1L, OCEL1, AVP, IL13RA2, FBXL19, YIPF2, TMEM38A, PNPLA5, SLC6A4, RABGGTA, IFFO1, PRDM4, ACBD4, MAP7D2, FAM161B, ZDHHC24, EPB41L3, TLE5, DLK1, TMEM117, RSPH14, POLE, MESP1, SLC27A2, MEX3B, PLXDC1, DACT1, DET1, ALDH1A2, TRMT61A, BOLA2, GOLGA8H, TMEM229B, NOS1, SAMM50, ZNF324, AP1S2, MPPED1, CEP126, KISS1R, MYO5A, PTGES3, CABLES2, SUGP2, TLE6, MYADML2, KLHL22, USP25, ZNF287, ABHD12B, KCNJ12, ARHGAP20, PIGT, AKAP11, STK26, THOP1, GNS, IGLON5, LENG9, NUAK1, ALOXE3, ATP6AP2, ACE, PDZD4, FDXACB1, GARIN5A, ZFY, RAI2, SPNS2, SEC23B, NETO1, BFSP1, SP6, PRNP, LGMN, DOK6, FDX2, CDIN1, RAD51AP1, ZSCAN5A, NALF2, SPRY3, PCCA, NPIPB12, RAB40B, SLX4, LOC102724200, CDIP1, KPNA2, PPP1R3F, NOVA1, TNFRSF13C, BCL2L10, CBX6, FBXL20, GPR173, SLC12A6, UBOX5, GDPD1, PIM2, ASPG, TNFRSF11A, PTGIS, RWDD2B, RIC8B, GGN, AFF2, TRAPPC6B, PLEKHA5, MMD, ZNF441, C2CD4C, SREBF2, PPIP5K1, RAB22A, EEF2, PDXK, MEIOC
Column: elife-70779-fig8-data2.xlsx-Raw_enrichment_results-Unnamed_922
Caption: of the adjusted p-value of each term. See also Figure 8—source data 1 and **Figure 8—source data 2**  Enrichment results of the genes in the consensus module (colored ‘turquoise’)

Genes (229): GH1, CMAS, PIANP, APAF1, PRIM1, CDH3, NPIPA7, GRIK1, RUNDC3A, KIF3B, INSL3, PGAP3, ENOX1, CABIN1, MESP2, MGRN1, TLE5, TBC1D30, COCH, CNKSR2, MAPRE2, RNPS1, CHRNA7, CHODL, OTUD5, AARS1, PI4KA, TTC8, MYZAP, GNB5, RTL6, PTGR3, TMED3, ST8SIA1, TRIM9, TASP1, CHGA, PDGFD, GNAZ, TTC12, PLD6, TBCD, SP6, NIPA2, NPIPB12, SUGP2, SULF2, SEPTIN3, KRABD4, CBX7, BIRC2, SYNGR1, MESP1, ZNF30, SS18L1, USP27X, PROSER3, AFF2, DAAM1, SMIM45, CRB3, TTC9B, AP1B1, ANGPTL6, UBE2L3, ARG2, KCTD17, POLR3B, KCNG2, LILRB5, COQ6, L1CAM, WSCD2, P2RX5, MGAT3, IDS, KLHL13, RUNDC1, SCML2, NLRP2, UBL3, RHOT1, ABHD8, DBF4B, NDUFA9, LRFN5, SLC5A3, RIC8B, LRRC4C, UBOX5, CDKN2D, SERP2, ZNF69, NECAB2, RAE1, PNPLA3, VPS35, NDEL1, EFL1, RAB11FIP3, TMOD2, SCEL, RORA, ASPDH, CCDC87, TIMM29, SYT5, YPEL2, ARSG, SHC2, NAA20, KLHDC2, PCNT, NPIPA5, ZBTB7A, CDH7, VAPB, B4GALT5, H2AJ, TNFRSF13C, MAZ, GPC3, EFNA2, SYNDIG1, RAB40B, NF1, GPR179, KSR2, NELL2, NLE1, FASTKD5, PPP1CA, SPRED1, GNA11, RAC3, MZT1, LPCAT4, KCNH6, FLYWCH1, CFAP20, NMRK2, HES7, KRT81, ZBTB45, SIAH3, RYR1, PGAM5, RTN4R, MEIS3, NOG, POLR2E, DLG3, ZSCAN1, STAC2, RBBP7, CCDC106, SULT4A1, ATP2A3, PDHA1, ARVCF, RTTN, FAM174B, PLCB1, UCHL3, MISP, SUPT16H, UBL4A, GIT1, TMEM179, GATD3, ADNP2, P3H3, KCNN4, PNPO, NALCN, MMP15, BAG5, TMEM186, GID8, ELAVL3, ENDOV, HEXIM2, SPRED3, ANAPC7, CKMT1B, SIK2, POLR3F, MYBBP1A, DCT, LOC102724594, ZNF554, ZMYM3, SLC23A2, HAS1, UTP4, SLC66A2, GRIK4, IFT38, STX1B, RTL1, CRIP2, RAB3D, NOL4, CA12, DENND6B, TMEM200C, ASPG, APBB1, ZNF582, ASB8, ARMC6, TSPYL2, NOS2, GABPB1, ABTB3, SIN3B, UBE2G1, WFDC2, NOP9, H4C16, SPRYD4, NKPD1, TRAP1, ZFY, SGSH, TRMT2B, CCDC32, NETO1, NOTUM
Column: elife-70779-fig8-data2.xlsx-Raw_enrichment_results-Unnamed_923
Caption: of the adjusted p-value of each term. See also Figure 8—source data 1 and **Figure 8—source data 2**  Enrichment results of the genes in the consensus module (colored ‘turquoise’)

Genes (230): HIPK4, SHANK3, DMXL2, CSNK2A2, RBFA, STRN3, FDXACB1, ARNT2, HPRT1, PFAS, MBTPS1, NEFH, RAD51, GP6, PTPRM, LEO1, ALDH1A2, GNAS, SLC9A7, TIAM1, CSNK1G1, DGKE, NLRP2, ZNF653, GALNT8, MIEF1, TDP1, GDPGP1, ADAM11, TANGO2, DNAAF9, PMM2, NYNRIN, VCPKMT, CHRNA4, RHBDL3, HSP90AA1, PDGFD, RAC3, PPP6R1, TEDC1, TMPRSS6, KREMEN2, UBE3B, PMEPA1, FLCN, CBARP, RIC8B, HNRNPL, SOCS7, C2CD4C, SMIM45, CCDC184, SCN4A, QTGAL, SH3KBP1, HTR2A, SLC66A2, CPEB1, AIRE, ENTPD6, LRRC37B, MYH10, STRC, ZNF285, ATP2A3, RS1, DZIP1, FBXL20, PSMD3, SCARF2, CBLN2, DRICH1, PTGR3, INSM1, ACOT8, MAZ, SLC38A1, DOP1B, CEP170B, TANGO6, ZFP28, WDR44, PGBD4, MOCOS, LAMP5, KATNAL1, MOAP1, SLC26A11, KLHL34, SMARCA4, ZNF57, USP9Y, RFC5, MGAT3, FMNL1, LYSMD4, ST8SIA1, NIP7, HRH3, ICAM5, ZSCAN18, MADCAM1, UPB1, GNG2, WBP11, PARVB, H2AJ, SNAP29, ZNF649, SPTBN2, TBC1D10C, ANKS1B, ZNF878, SPATA2, ZW10, SERP2, NLK, DOK6, ST3GAL2, ZNF628, MAGED4B, GALR1, REPS2, GNB3, NFE2L1, FAM171A2, NPIPA9, GPN3, EPN1, ABTB3, CELF5, ZCCHC3, KCNB1, ABCA3, CARM1, PNPO, RAB40C, SLC39A6, LMO7, FASTKD5, SLC8A2, DNMT3B, LIN52, NHSL2, TAC3, GLS2, TUBB4A, AZU1, ANKLE2, TRIM72, NCAM2, FASN, TMEM179, PNPLA5, ZBTB7A, RRP7A, NDUFAF5, RDH11, TDRD9, RASL10B, VAT1, KCND1, CDIN1, PRRT2, TPM1, SPNS2, DNASE1L1, ARMC6, NPTX1, MAST3, HPX, OBI1, CDS2, MESP2, TMEM35A, JKAMP, DDA1, ALOX15, TMEM185A, BLOC1S3, KLF5, ORC6, UBE2G1, GRIA4, CORO7, APC2, G6PD, ELAVL3, FANCM, SYNGR1, YPEL1, MYO5A, USP25, CCDC47, GNA11, RYR1, SLC24A3, TM6SF2, CRNKL1, FGF14, WIF1, SLX4, ERICH6B, LRRC4B, TMEM121B, CREB3L3, PRDM4, PTMS, KRT8, RAB2B, CFAP20, API5, IQSEC2, SEPTIN3, TBCEL, ZMYM3, VAMP2, NPHS1, GLYR1, TUBGCP5, SSTR2, BMERB1, FXYD7, SIRAL2, C2CD5, CORO6, OCEL1, DHX40, RASGRP1
Column: elife-70779-fig8-data2.xlsx-Raw_enrichment_results-Unnamed_924
Caption: of the adjusted p-value of each term. See also Figure 8—source data 1 and **Figure 8—source data 2**  Enrichment results of the genes in the consensus module (colored ‘turquoise’)

Genes (231): PRRT2, HAS3, LYLDT1, RGS9, GCHFR, NIPA2, PTGR3, CERS3, AP3B2, LZTS3, MED9, MOSPD1, AKAP6, GIT2, SIAH3, MEIS2, MYCBP2, SGSM1, ABHD8, MSL1, AMIGO2, UBE2G1, WBP11, ZNF470, PSMC1, C11orf71, PIK3R2, PACSIN2, SHANK1, ARL4D, KRT18, UCHL3, CEP170B, GABRQ, ZNF180, AHNAK2, CSNK2A2, AKAP1, FHOD3, MATK, GGNBP2, GTPBP3, WSCD2, FLRT3, RHBDL1, RTL5, CCDC120, CD226, THUMPD1, CCDC106, PTGES3, CA12, ZNF529, SLC25A42, LPIN2, SPNS2, ZSCAN5B, TOX4, STXBP6, MYH10, SPTBN4, FOXK2, PYGB, PYDC1, RDH13, RANGRF, UTY, USP11, TUBA8, TMEM97, VAC14, ANKRD24, HAPSTR1, PIP4K2B, DNAJA3, PIF1, SLC2A11, C17orf75, FZR1, SHC2, SLC12A6, BLTP3B, HCN2, NAPB, NAGPA, MDGA2, CCDC188, BCAS4, COG1, MPHOSPH8, KPTN, RTN1, HUNK, NDRG4, GALR1, SLC6A4, MAP7D2, CACNG5, HSFX1, MEIOC, BAIAP2, ACTN1, ARPP19, FASN, MBTPS2, LIPC, TRMT6, GPR162, KCNG2, GLTPD2, ZNF544, TEX30, ZCCHC12, CLTC, PPP1R12C, TTLL12, EFTUD2, PRDM4, KLHL22, USP5, MED16, MAGED2, UPK1A, TERF2, EDN3, TRIM3, MAP3K14, ASPG, ACR, ERICH6B, TBC1D22A, NHS, RERG, MAGEL2, RAB22A, MAPK6, CKMT1A, BRSK1, GDPGP1, NECAB3, C2CD5, PNPLA3, ZNF615, EIF1AX, SSTR3, MAPK1, TNFSF9, CFAP410, CAPN12, KCNA1, ADCYAP1, GAS7, ZNF77, HSDL1, ZSWIM3, APP, MIEF1, TRAP1, NRSN2, NONO, NDFIP2, WSB2, FBXO27, SYNDIG1L, TXNDC16, CHODL, UBE2Z, PKMYT1, ZW10, FSD1, RPTOR, CILP2, ATP6AP1, ZNF839, CDIPT, IPO5, MYBBP1A, ZNF563, FSIP1, ZNF774, PDE4A, GRIA4, NFE2L1, NEUROD2, NAB2, ECSIT, ADNP2, BCAT1, SUCLA2, ATRN, HSD17B12, TOP6BL, GID8, YEATS4, PAK5, SC5D, IKBKG, RHOT1, EFNA2, PTGIS, REXO1, RAB12, CDKL1, EXOC3L2, ADSL, SEPTIN3, ZNF653, PITPNM1, NAA20, TIMM8A, LYSMD2, MGAT3, CFAP61, P2RX6, MOCOS, RTL6, PLPPR2, UBR7, CHAF1B, KCNQ2, ABCC1, TSPYL2, UBE2L5, MSANTD4, CEMIP, CCNF, HDIP1, RBFA, THOC5, ABTB3, FAM216A
Column: elife-70779-fig8-data2.xlsx-Raw_enrichment_results-Unnamed_925
Caption: of the adjusted p-value of each term. See also Figure 8—source data 1 and **Figure 8—source data 2**  Enrichment results of the genes in the consensus module (colored ‘turquoise’)

Genes (229): RAI2, SCO1, NDEL1, HSPH1, AKAIN1, KLK7, NOVA1, SLITRK1, ZSCAN22, KLF16, ZFR2, UNC79, CHTF8, MTFMT, MYBBP1A, KCNG2, MARK4, SORL1, MFSD12, RERG, SLC66A2, VMA12, NUDT14, CELF4, SNAP25, CABIN1, ZNF69, CALB2, SEZ6L2, ALG1, MADCAM1, RBM23, TMOD2, WDR45, ZNF774, NOB1, ZNF41, IL11, SULT4A1, MCOLN1, DUSP3, R3HDM4, ZNF610, PHOSPHO1, TMEM106C, ADNP, NOMO3, LPIN2, GOT2, GPR176, NF1, SHD, GPR137C, NMT1, ADCY9, ZSCAN5A, USP51, CDKN2D, ARHGDIA, ATL1, PI4KA, NHSL2, ALG12, IQSEC2, KCNA5, PROSER3, MAP1LC3A, BAIAP2, GLA, MIEF1, ADAMTS5, TCF20, PVALEF, PGRMC1, BRCC3, LTBP4, GALR1, P3H3, MPND, FHOD3, SRP54, RTL8B, SYNDIG1, PWWP3A, ELAVL3, ZNF304, LASP1, CDIP1, STARD5, RORA, REXO5, PPM1F, STMN3, PRIM1, ZNF843, RTTN, SPATA2, CHRNA4, ZNF682, BICDL2, PRDM4, KCNMB4, ADAM11, SAMM50, TMEM179, EIF1AX, ADSL, CACNG5, WDR76, MTMR4, TRPM2, TMEM191B, ALOX15, RAPGEFL1, KANSL2, CACNG4, C11orf71, MYZAP, NAPA, PSPC1, CSNK1D, C2CD4C, SPRYD3, STK24, FBXW9, CADM1, NETO2, ZNF382, HERC1, SIX4, ADAD2, FADS6, RTN4R, HOMER2, SLC25A17, PLCXD1, ARFIP2, EFNB2, GINS1, SART3, ZNF441, TRAF3, LMO7, FBXL16, ENO2, CALM1, CFAP61, KBTBD3, MBTPS2, INSM1, GRK3, VAPB, SCML2, PPTC7, DNAAF9, ACOT9, POLRMT, RAB3A, AHNAK2, LTBP2, PGAP3, RAI1, TTLL1, GRIN2A, TEDC2, ACY3, PPP1R12C, BRSK1, LRFN1, MINK1, PTRH2, DNAAF2, CDK5R1, SCEL, MSANTD4, TMSB4Y, BCL2L10, RHBDL3, TMEM191C, TRIB3, ADISSP, PCSK2, UNC13A, DHRS11, SIRAL2, SPRED1, GALNT16, ACTR6, MIS18A, KRAS, ZNF335, ELFN2, ZSCAN5B, NXPH4, PTPRO, TM2D3, GINS3, NUDT15, ADNP2, BMP2, LPCAT4, DDA1, TAOK3, CD99L2, RHOV, LSM14B, HLCS, BORCS8, RCVRN, PVR, MAGEL2, NF2, RALBP1, NSDHL, NDN, WSCD2, HNRNPL, TLE6, CD82, RAB40B, SIAH3, ATP2A2, SUCLA2, SYT12, UBE2Z, RCCD1, CITED1, CRHR1, GDI1
Column: elife-70779-fig8-data2.xlsx-Raw_enrichment_results-Unnamed_926
Caption: of the adjusted p-value of each term. See also Figure 8—source data 1 and **Figure 8—source data 2**  Enrichment results of the genes in the consensus module (colored ‘turquoise’)

Genes (223): PLEKHA5, CSNK1G2, PDXP, PACSIN2, RBFA, UBASH3B, GAS7, VPS33B, TM7SF3, KLHDC2, DISP2, TOM1L2, ACYP1, TOMM40, OTUB2, PHOSPHO1, ELK1, EFTUD2, SKA3, EXOSC6, SLC25A17, SLC7A8, TAB3, SUMO3, CDC25B, ZNF584, PSMD11, TBC1D24, VAPA, PNMA3, SNURF, SS18L1, INHBC, ZBTB7A, GSS, ASIC2, RTL6, MEX3B, BFSP1, RBP5, GNPTAB, DGCR6, CACNG4, CDH8, TIMM10B, LRFN1, PHLPP2, CDKL5, ZPR1, TM9SF2, PLCB1, SYT5, GABRQ, NIN, ERCC2, GNPNAT1, IGLON5, NALF1, UBE2S, ATRN, GTSE1, KBTBD3, ZNF563, MINK1, MAFG, GRK2, NUDT15, EPB41L3, TLE5, GNB3, COCH, UBE2L3, STEEP1, CUX2, RTL8C, GNB5, CCT8, TPM1, SARM1, CEP170B, RALGAPA1, SUDS3, WFDC1, OBI1, B3GLCT, PABPC1L2B, EEF1A2, TSLIG3B, AASDHPPT, GJD2, ARHGDIG, SCML2, VPS18, MCAT, ZNF541, ZNF878, MED21, DNAJC5, KRABD5, KCTD2, FSCN2, ZNF528, PIF1, ZNF213, MRTFA, QTGAL, MYCBP2, ALOX15, ARK2N, KCNG2, FNDC3A, SDR9C7, ZNF430, CNKSR2, KCTD13, NANP, MAGIX, ACBD4, GNAS, COL2A1, MOCS3, ZNF280B, CARM1, CA4, SEMA6B, ZNF829, ZNF749, ANAPC7, LEO1, SNAP29, UBL4A, NXPH3, ASMT, ACOT9, PNPLA3, DZIP1, ZSCAN5A, SYNJ1, MAP2K4, SUCLA2, SPPL2C, WSCD2, SLC39A9, ITFG1, BCAS4, CRYM, LRRC37B, PPM1E, SORD, RTL5, MOV10L1, MRM1, ZNF653, ZNF582, NDN, RBFOX1, DYRK1A, ARMCX1, APC2, KISS1R, PIP5K1C, GNG13, JAG2, NAPB, PTPRO, CD27, TVP23A, TTC7B, GTPBP3, CCDC157, AMN, ALDH1A2, UPB1, FSD1, GOT2, NUMBL, C17orf107, SLC38A6, ZNF74, CSNK2A1, CADM1, MPP3, LASP1NB, PSMD3, CACNB3, SETBP1, TSPAN18, GAL, IGFBP6, MGRN1, UTP4, PDE4C, FGF22, CDC6, PVALEF, TIMM50, MAP1S, NETO1, BTBD6, EIF2AK4, SHC2, APMAP, TM6SF1, HCN2, RAB40B, CACNG1, UNC45A, CORO7, CAMSAP3, FGD1, PDCD7, TNPO2, NCAN, CDH22, PTPRR, NDUFAF5, KIRREL2, UBQLN2, ST13, DLGAP1, SEZ6L, CORO1C, TIAM1
Column: elife-70779-fig8-data2.xlsx-Raw_enrichment_results-Unnamed_927
Caption: of the adjusted p-value of each term. See also Figure 8—source data 1 and **Figure 8—source data 2**  Enrichment results of the genes in the consensus module (colored ‘turquoise’)

Genes (225): SYP, POLR3F, CACNB1, ZNF69, PDPK1, SRXN1, PANX2, PCBP3, SLC7A4, INHBE, PNMA3, BMAL2, ZSCAN2, VCPKMT, ARL17A, MEAK7, ZNF563, BEAN1, DGCR2, MATK, GRIN2D, MTFMT, PNMA6A, MPP2, CDIN1, ACACA, PALM, AHNAK2, PRDM15, CDC50B, SV2B, NUDT15, PCCA, PTPRS, EDN3, CLEC16A, PSMD12, ATP9A, CAMTA2, RTBDN, AASDHPPT, USP51, RND1, NAP1L2, YPEL1, GNA11, APPBP2, DRG2, SART3, ZNF582, RCCD1, DYRK1B, PHKB, NAPG, MADCAM1, SGSM1, FSCN2, RASGRP1, MPPED1, LIG4, TBCD, EBP, HEXIM1, DNAJB7, AP5S1, POLR2E, GUCY1A2, TIAM1, DOC2A, HUNK, FBXW9, SCO1, ZFP28, UNC13A, FGF9, PPP1R37, MAPK6, NMT1, GNAZ, NPIPA9, ESRRB, MED21, CLSTN3, ASB8, SEC14L4, PLEKHA5, ZNF585A, ENTPD6, PDZD9, FOSB, SRRM4, STMN3, KLHL34, RORA, TRIM37, ARMC7, TTLL12, CRTAM, UPF3B, ST8SIA5, PARPBP, CLUL1, VSIG10L, CACNA1H, SMIM10L2A, SCARF2, HAPLN4, SLC5A3, NUDT14, BUB1B, PPP1R3E, AKAIN1, SHISAL1, ARSL, GLTPD2, HS6ST3, TESMIN, KPNA2, XK, FAABTP, G6PD, ZNF549, USP5, CABLES2, ZNF215, UQCC1, FXYD2, CRIP2, TIMM50, EIF2S3, MACROD2, TP53TG3D, MYADML2, SLC66A2, CA12, DHRS13, OR1F1, C17orf107, RHOT1, CMAS, MCHR1, ABHD12B, PGAP6, TAC3, ST13, BRMS1L, SIRAL2, KRT17, CHAC1, FGF22, ARMCX3, STRN3, TP53RK, KCNN1, RPS6KA5, UBXN6, MYO5A, PLEKHD1, BRAP, HAP1, ZNF512B, ZPR1, GABRB3, FNDC3A, SPOP, KL, BMP4, MCTS2, HACD3, AFG2B, CERK, ANKRD24, CDC25B, MYG1, SYNDIG1, ZNF493, TMEM132E, SVOP, EFL1, VAMP1, PPEF1, TMEM200C, LRFN3, PABPC1L2A, UBE3B, ADNP, PTGR3, EGLN2, NIP7, LBHD2, YIPF2, PAK5, ARHGDIA, ZNF845, BTBD2, CDADC1, CDK5R1, GLYR1, PRR36, ASPHD2, ANKRD13D, TP53I11, ZNF821, SPIN3, GPN3, ARK2N, ZNF628, DDX24, CDH8, NDFIP2, PDHA1, GALR3, HCN2, BAHD1, NACC1, ZNF132, ARHGAP44, OBI1, REXO1, METTL22, SNRPN, SSBP4, AARS1, ADNP2, DNAJA3
Column: elife-70779-fig8-data2.xlsx-Raw_enrichment_results-Unnamed_928
Caption: of the adjusted p-value of each term. See also Figure 8—source data 1 and **Figure 8—source data 2**  Enrichment results of the genes in the consensus module (colored ‘turquoise’)

Genes (227): TMEM200C, TBC1D22A, TMEM191C, IKBKG, PSMD7, KAT7, HCN2, TEDC1, GIT2, ZFP3, TIMM29, C2CD4C, AP4S1, DNAJC5, CELF5, SNAPC2, PDCD7, MAP2K1, CMAS, MISP, RANGAP1, ZNF208, OXGR1, SH3KBP1, RHBDL3, CCDC88C, ZNF263, RBFA, ELMOD1, KLF16, LONP2, JHY, MBTPS2, PPP1CA, MIS18A, IRF2BPL, SMG8, VPS35, TM6SF2, LSM14B, FLYWCH1, QTGAL, ST3GAL2, CLTCL1, SEMA6B, SCRT2, IFFO1, TINCR, FNDC3A, DCT, ELAC2, GRK3, IRS2, ST13, ALPK3, CCDC177, ATP6AP2, ANKRD54, PDHA1, GALR1, LILRB5, ZNF875, HECTD4, SEC14L6, JPT1, TGFBR3L, L3MBTL2, RNF113A, NAP1L2, KLHL22, TBC1D25, ZNF563, GID8, CHP1, BCR, CAMTA2, UBQLN2, MPPED1, GCH1, LSM12, KPNA3, ADPRM, HAP1, ANKEF1, ZNF324B, KCNE2, ZNF830, PPP4R4, SACS, NKPD1, BTBD6, ACLY, ASIC2, MEIS2, STAC2, TLCD3B, SPAG4, TNPO2, TERF2, FTCD, MYO15A, PIGQ, EPN1, IGHMBP2, FAM117A, ACBD4, NT5DC3, ARSG, CYP24A1, CD163L1, MAPK1, CIT, SLC30A4, DISP2, SMIM17, POLRMT, HERC1, NDFIP2, SLC9A6, NALCN, UBE3B, TADA2A, KPNA2, SELENOV, SEC23B, SPIN2B, MAST1, NUP50, SAMD10, MARS1, PRDM11, ST8SIA2, CBARP, DENND6B, MOCS3, MAFG, BCL2L10, CDADC1, FXYD6, ALKBH8, RAC3, KLHL42, EIF5, CHIC1, BMAL2, SLC37A1, PDK3, HAS1, ENO2, CPEB1, ATP2B3, POLR3F, SEC23A, NBEA, B9D2, CALCOCO1, TLN2, PALM, SYNE4, ZNF416, CTIF, ADCYAP1, SNURF, CORO1C, NAB2, CACNA1F, PYGB, DHPS, AP3D1, APMAP, CCDC184, NSF, NAGPA, MINK1, TPSB2, OPA3, KIF3B, GNAL, SEZ6, JAG2, FMNL1, ARMCX2, HAPSTR1, SULF2, MN1, CMTM1, FXYD2, ENTPD6, SHD, ZFR2, CDIP1, GABRA5, RPUSD2, TRIM9, ARK2C, TUB, FKBP11, GTSE1, ARPP19, NLGN4X, BCAS3, EEF2K, SNN, ADRA1D, MAP1S, BEAN1, PANK2, ARHGDIA, CDKL1, SLC22A17, TRHDE, KCNJ14, SULT4A1, MTHFD1, ELL, PSMC4, PRC1, ARHGAP28, USP10, MAST3, PNMA6A, FAM216A, CCDC106, ZNF667, IER2, ST8SIA1, FSIP1
Column: elife-70779-fig8-data2.xlsx-Raw_enrichment_results-Unnamed_929
Caption: of the adjusted p-value of each term. See also Figure 8—source data 1 and **Figure 8—source data 2**  Enrichment results of the genes in the consensus module (colored ‘turquoise’)

Genes (228): DLGAP4, DYM, GABRB3, CABLES2, FAM174B, EPN1, ARSG, RANGAP1, CABIN1, C2CD5, TRAPPC6B, DTX1, PNMA6F, CYTH2, RTF1, TMEM132E, ZNF667, SCN4B, NIPA2, EXOC3L2, KREMEN1, GINS1, CDADC1, TPM1, VAC14, FGF14, ARHGEF7, KLHL42, CSNK1G2, LINGO3, ATCAY, CPAP, LIG3, BEX5, GPR176, QPCTL, PPP1R3F, NUP88, NUDT14, ZSWIM4, KPNA3, PI4KA, HSP90B1, SLN, MYZAP, SV2B, PKNOX1, SIM2, MAP3K14, SYT13, IDS, RAD51, EXOSC6, UBE2L3, YJEFN3, CSNK1G1, RBP5, CMTM4, SEPTIN5, WDHD1, GLG1, FAM110A, TEF, ZNF780B, RAE1, SAFB, DYRK1B, DUS1L, ZWILCH, GNAZ, ARHGAP44, SLC35E4, STS, KAT7, KNSTRN, KIF5A, METTL2A, MPPE1, MBNL2, SEZ6L, PNPLA5, ALKBH5, ADNP2, PIANP, PNCK, CERK, ST8SIA5, DHPS, SVOP, REX1BD, C17orf107, ATP2A2, IFNAR1, ZNF649, HCN2, MISP, GRIN2A, KCNG2, CASK, GDE1, SLC2A14, ALKBH6, POLRMT, KLHL10, PPTC7, SLC16A8, ARHGAP28, ELAC2, AKAIN1, SH3KBP1, DLGAP1, HS6ST3, PTCHD1, FARSA, AP3B2, GTSE1, NAA20, PLPPR3, GIT1, ZNF569, DCLK1, ATP6V0A1, HSPA8, EEF1A2, ITGA3, LENG9, CTXN1, HEXIM2, CILP, LANCL3, GDPD1, RAB40C, TCEA2, SNAP25, ZNF48, ZXDB, KREMEN2, PRNP, URB1, NTRK3, FBXW9, OR2C1, PYGB, C20orf203, ZNF689, KCNB1, KCNN1, TIPE1, SPRED1, PWWP3A, TBC1D10C, DKC1, FXYD6, ZC3H7B, SPIN3, DLEU7, GNB5, ORC6, RIC3, FSD1, PTHLH, ZFP28, SRP54, ZNF91, SAMD10, KIAA0513, WNT3, TPCN2, SBF1, ATL1, CRIP2, MYADML2, TAFA5, TXNDC16, G6PC3, SNAPC2, CDR2, MAP7D2, PSMD11, ELMOD1, MGRN1, ZDHHC22, ATXN7L3B, RNF24, DUSP14, ZFP3, SLC16A2, UBE2I, GABRG3, IL17RA, CBLN1, TXNDC11, TUNAR, ATP1A3, ST8SIA1, ZIK1, WDR13, SMARCA4, SSTR2, KANSL2, NXPH4, SLITRK1, ZSCAN5B, COX10, PTPRM, PIK3R2, ZNF324, MAFG, AP1G2, FGF22, KCNG1, GRB2, ZBTB25, SEC23B, BICDL1, FZR1, PEG3, TRMT61A, NANP, ARF3, RAC3, CTXN2, TRIP11, SLC8A3, ALG1, PDE1B, XIAP, FBXL20
Column: elife-70779-fig8-data2.xlsx-Raw_enrichment_results-Unnamed_930
Caption: of the adjusted p-value of each term. See also Figure 8—source data 1 and **Figure 8—source data 2**  Enrichment results of the genes in the consensus module (colored ‘turquoise’)

Genes (225): LMO1, ELAVL1, SLN, RAB12, NALF1, HDHD2, PITPNM3, CALR, BAIAP2L2, RAB35, ACR, C14orf132, SPC24, ANO1, TCEA2, DUT, INSM2, LYSMD4, CA12, CLMP, COG1, EIF2AK4, NRSN2, SAFB, VAPB, TEF, EARS2, OXGR1, CTXN1, PITPNM1, COASY, ZNF610, DYRK1A, ITPKA, ZC3H7A, POLRMT, BRCC3, PEG3, TSLIG3B, SOHLH2, PALM, MTFMT, MYO5A, COX10, SLC6A4, MAP3K14, ZXDB, ZNRF1, GPRASP1, YPEL2, SLC35A2, MPND, ALDH1A2, DMWD, FGF22, WNT10B, GABRA5, HDIP1, PPP1R1A, PNCK, RNASEH2B, PALM3, AMER1, ADAM21, CRHR1, ZNF530, ENTREP2, SLC24A3, ACOT9, CILP2, ELAC2, U2AF1, PLPPR3, GNB1L, NLRP2, BCR, PDZD4, MAST3, SNAP29, AKAP5, GINS1, SLC66A2, NIN, CUX2, ANAPC7, SSTR2, APC2, PKMYT1, DNMT3B, NANP, ACLY, CA7, R3HDM2, ZNF570, TNPO2, DDX54, SLITRK5, GCHFR, HS3ST3B1, TUBGCP5, FBXO33, SHROOM2, ATP6AP2, JPH4, SLC2A3, PIP4K2C, GLYR1, PTHLH, GART, PDK2, HACD3, THUMPD1, ATP8A2, MIEF2, RAD51D, KPNA3, TXNRD1, ZNF567, TAFA5, HEATR3, MARK4, B4GALT5, BTBD6, AKAIN1, NOTUM, CAMTA2, ZNF675, FBXO34, ZFP64, ZNF174, FASN, CACNB3, SCN2B, DESI1, C2CD5, SLC35C1, RAP2A, RAB3A, KRABD4, TEDC1, RSPO4, TBKBP1, MTCL1, BAIAP3, PITPNB, BCAT1, ZNF304, TPX2, HSD11B1L, DNAJC28, MSL1, AARS1, PNPLA3, TMEM59L, RRAD, MOV10L1, OSBP2, OSBPL8, MAP3K10, ADORA2A, MED16, TEX29, ACE, CALB2, ZFP28, MESP1, CDK5R1, GPR137C, MFSD12, RHBDL1, TMEM63C, TMEM185A, USP27X, BTBD2, GRIK5, ZNF780A, GID8, SLC35F2, ZNF689, MAP7D2, UBE3B, SHC2, RBFOX1, ZC3H7B, DCAF12L2, EVPL, TEKT5, LMTK3, ISM1, LIPG, ZFP3, ZSCAN5A, NDRG3, SOCS7, NMRK2, STMN3, AFG3L2, OPRL1, CLSTN3, SCN4B, LGMN, EPB41L3, RPAIN, CCDC91, BAHD1, CFAP61, LRRN4, RLIM, RASL10A, CERK, DLEU7, AAGAB, GSE1, BAG5, EIF1AX, GNG7, CFAP119, ZNF830, PTMS, YPEL1, TMEM121B, HDAC5, ADRA1D, ST8SIA2, HOMER2
Column: elife-70779-fig8-data2.xlsx-Raw_enrichment_results-Unnamed_931
Caption: of the adjusted p-value of each term. See also Figure 8—source data 1 and **Figure 8—source data 2**  Enrichment results of the genes in the consensus module (colored ‘turquoise’)

Genes (223): RHOV, UBFD1, TVP23B, PRNP, NLE1, TEF, MATK, METTL22, ARHGEF7, MAP2K1, RBM11, RNF6, MAST1, GALR2, DRICH1, STX1B, TMLHE, GART, ZNF749, FAM174B, UNKL, EPB41L3, MAGEE1, SLC2A14, RNASEH2B, PDCD7, PARVB, ZNF286A, DSN1, KIAA0753, PLPPR3, TMEM74B, PHLPP2, BRMS1L, FGF22, KRABD4, BCAS4, FADS6, ZFP1, DHX40, PPP1R13B, WDR24, TTC9B, NANP, PDE4C, EIF1AX, PTPRM, ZFP3, COPS2, RORA, SULT2B1, MEI1, CES3, CD99L2, SHANK2, RITA1, ADAM20, SLC9A7, MESP2, FOXJ2, ARHGEF25, DDX10, MAPK1, LONP1, RSL1D1, NETO2, RRAD, RALBP1, C16orf95, TMTC1, MYO5B, TRIB3, RTL10, MYZAP, HROB, ZNF574, HSD11B1L, EPOP, GPRASP2, NIPA2, LRFN5, TBC1D22A, INHBC, ZNF385C, EID3, DCT, ZNF570, DOK5, CTIF, KCNQ2, ALG12, RND1, XKR7, REXO5, ESYT1, MBNL2, ZBTB7A, GOLGA8H, AP3D1, CNKSR2, HERC1, RAPGEFL1, CRTC1, CFAP119, SPTB, TMEM184B, CCNA1, ADAMTS10, NALF2, SLC35F2, DLEU7, KRAS, ABHD12B, RDH13, ERCC2, PEX26, PPP5C, PLK5, MAP3K10, BRAP, TMEM25, NEFH, GNAS, ASIC2, MLX, SLC35F4, MRPL10, PITPNM3, SMIM17, C15orf61, TOX3, COG1, DIRAS1, GSKIP, RBFA, LRRC37A, GRAMD1B, CEP76, BUB1B, ENTREP2, SLC5A3, RAC3, SIRT4, SYT1, SAMD14, RASGRP1, INTS6, KCNH6, TRIM66, L1CAM, ELAVL1, OPRL1, HCN2, UPB1, NECAB3, CERS3, MTCL1, UTP14A, NF1, NGB, HCCS, RRP1B, PALM, PANX2, PRKACA, CCDC91, CCDC32, ZDHHC15, CHGA, ZNF528, CRY2, PDK3, NUDT11, LTK, GNPNAT1, RAB3D, MED16, R3HDM4, APMAP, ZNF304, ZNF134, PBX4, NDN, RTBDN, BTBD1, BCAT1, GPN3, IPO5, ZNF681, BMP2, ASB12, VAC14, LIG3, PIK3R2, DESI1, NAA20, GIT2, KCNJ6, NLRC3, ACY3, FOXK2, RAD23A, ZNF582, GPR162, SEMA6B, CLDN6, SOX1, PISD, ASMTL, ZNF540, DDN, XBP1, COX10, TASP1, CRIP2, DHRS2, CRHR1, TVP23A, OTUD5, P2RX6, HS3ST3B1, CSNK1D, DNAJC5
Column: elife-70779-fig8-data2.xlsx-Raw_enrichment_results-Unnamed_932
Caption: of the adjusted p-value of each term. See also Figure 8—source data 1 and **Figure 8—source data 2**  Enrichment results of the genes in the consensus module (colored ‘turquoise’)

Genes (219): EPN3, LOC122526780, TUBGCP5, DYM, ASB16, SSTR1, ANKRD24, CDYL2, CAPRIN2, LRRC37A, JPH3, MED6, TFE3, TDRD9, PLBD2, ZNF749, EDN3, VPS18, ADNP, MLLT1, MOAP1, CNKSR2, FKBP11, CLEC16A, KCTD2, NOPCHAP1, PIP4K2B, TUBA8, TM7SF3, GPC3, PPP1R9B, MACROD2, GATC, DENND6B, LCTL, MBD1, FSIP1, ADAMTS10, HOMER3, FAM216A, NIPSNAP1, HS6ST3, TMEM132E, TMEM191C, ARVCF, SSBP4, CBLN4, PLD3, FBXL19, ABAT, USP12, DEDD2, SRXN1, PLPPR3, THOP1, SEH1L, SLX4, ALDH1A2, GPX2, SNRPN, HACD3, RASL10B, TMED8, PNPO, TM6SF1, SNPH, GNG7, CHRNA7, RALBP1, KISS1R, CHAF1B, EEF1A2, RTL6, MAGED4B, PRRG3, BICDL2, ARHGAP28, SACK1G, CLCN7, BMP4, ATRX, NSMCE3, POLRMT, PNMA8C, CDK16, C20orf203, RAB37, TEX29, SLC25A15, ENTPD6, F7, RAB40B, ZFR2, INTS6, NHSL2, RAP2A, RAD51D, P3H3, NRIP1, DNASE1L1, BEX1, TMEM272, ZNF726, MAP2K5, TIPE1, SLC5A3, ARMH4, MISP, SLC2A11, PRPS2, GRK3, KIAA0753, ARCN1, RCCD1, RPGRIP1L, SRC, INHBE, ZNF28, STK24, LIN7A, NALF2, FBXL16, ZNF559-ZNF177, HS3ST3B1, DCTN5, B4GALNT1, MAP1LC3A, SLC9A5, VRK1, RAB3A, SCN3B, RHEBL1, PHLPP2, NRIP3, MEI1, SREBF2, SHISA9, NACC1, R3HDM4, VPS39, ZNF286A, VSTM2B, SYN3, PEG3, PPM1F, KRTAP5-7, WIPF2, KCNJ4, ZNF549, RNF41, TAB3, ATP2A2, PLPPR2, GALK2, CARMIL3, RASL10A, TTC19, DUS1L, POLR1G, PLCB1, LONP1, RPUSD2, FANCM, PPP1R12C, CSDC2, CLTC, SPHK2, CES4A, TMTC1, ITFG1, C11orf87, SHISAL1, SPRY3, KCNH4, NUP88, SLC2A3, GH1, TEDC1, TTC9B, PCP4, KRAS, PALM, RNF157, ZNF821, TM2D3, FAM90A1, TRIM9, GAL, ADGRL1, FOXK2, LOC102724594, RNASEH2B, ZFP28, NAPG, CSNK1G1, MBTPS2, CFAP61, ZNF551, LYSMD4, MAPK8IP1, GDI1, REXO1, ZNF667, ARSL, TCEA2, LRRC37A2, LRRC37B, ADNP2, RETREG3, TPM1, HECTD4, TAFA5, PDXK, FARSA, ZNF668, SLC23A2, XKR7, CRYM, PANX2
Column: elife-70779-fig8-data2.xlsx-Raw_enrichment_results-Unnamed_933
Caption: of the adjusted p-value of each term. See also Figure 8—source data 1 and **Figure 8—source data 2**  Enrichment results of the genes in the consensus module (colored ‘turquoise’)

Genes (218): MDGA2, PCSK2, GPR176, PHKB, AURKA, DIRAS1, NUP50, PTRH2, UNC119B, KLF16, FGF22, TESMIN, RASL11A, SBF1, ARHGAP20, PTCHD1, BLCAP, TBCD, ALG12, MOCS3, RPS6KA6, C12orf75, GOLGA8H, RAD51, SAMD15, PPTC7, TRIM72, KBTBD6, ANAPC7, IPO7, CCDC120, SPTBN4, ARL17A, SCRT2, SNURF, CCDC144A, ARF3, NDN, TTC9, DLG3, DTWD1, ELAVL3, KRTAP5-9, ARHGDIG, NACC1, ZNF772, HPRT1, SPRING1, LOC102724594, SHD, ZNF280B, ZNF468, ZNF749, DENND5B, RMI2, NMRK2, USP11, TUBA1B, NRGN, FAM156A, TUBG1, MED21, GNB3, ZNF830, PIF1, SKOR1, LANCL3, NRIP1, GNG2, VSTM2B, ZNF416, KISS1R, KIF3B, INSM1, TMEM179, RHOT1, MED16, SCN4A, CDS2, RNMT, LSM14B, DNAL4, FADS6, TINCR, ZNF470, DDX6, MISP, TM9SF2, AP1B1, PRDM15, TMEM186, CENPN, PTPRM, PLD3, RAD23A, BCL11B, LAMP5, PGK1, MLLT1, KLHL34, SV2B, MPPE1, ZNF213, IER2, RPAIN, PIN1, LASP1, SLC1A6, ATP6V0A1, GINS1, FOSB, LRRC36, NLE1, CDKN3, C19orf12, UBL4A, CA12, CACNA1A, CHAC1, YPEL1, PRR15L, C2CD4C, PRPSAP1, DENND6B, DISP2, SIM2, ANKRD52, LRRC57, MYO5B, CDC6, ZNF286A, SIRPA, TMEM272, SOX1, LARGE1, DGKZ, GGT7, MARS1, DESI1, ZNF821, CAPRIN2, CABIN1, INTS6, KLHDC4, ZNF554, PDE4C, DOP1B, FOXJ2, PLPPR3, SEC23A, RRP7A, RORA, AGAP2, NF2, ATP7B, SEPTIN3, GLG1, AAGAB, EEF2K, M6PR, RAB40B, GATD3, CBARP, CENPV, CPNE6, DBP, OXGR1, SEZ6L, TM7SF3, GNAL, ARMC7, SIPA1L3, PNMA8B, STX1B, ZFP28, VAPA, MAP2K1, DAAM1, GGNBP2, RAB15, CACNA1H, DNMT3B, TRAPPC2, B9D1, STMN3, USP25, MAPK8IP3, RTL5, FTO, CACNA1G, TMUB2, CERS3, TANGO2, FASN, UBR7, TRAP1, GABRA3, SUGP2, CHP2, MED31, ELL, PPFIA2, ARSF, ZSCAN2, ATP6AP1, PSPN, RPH3A, ZNF671, ZNF526, IPO5, LOC122526780, SYT5, DCUN1D2, MBD2, MRTFB, SCG5, DGCR6, XYLT2
Column: elife-70779-fig8-data2.xlsx-Raw_enrichment_results-Unnamed_934
Caption: of the adjusted p-value of each term. See also Figure 8—source data 1 and **Figure 8—source data 2**  Enrichment results of the genes in the consensus module (colored ‘turquoise’)

Genes (216): SSBP4, TRMT6, ZFP64, GABRB3, SIRAL2, MAP3K9, ASB2, C20orf203, MTFMT, F7, OR2C1, HSD11B2, PLD6, IPO4, SHANK3, USP5, C15orf61, CACNG3, CORO7, CES5A, HCN2, PAK5, HERC1, UBE2O, NEFH, PGAP6, GPN3, ZNF845, LCTL, SPTBN4, NECAB3, RHOV, RSPO4, RTL8B, FAHD1, GSK3A, SNURF, PMM2, AMN1, MLX, ALG11, CA10, DTX1, BMAL2, USP25, CUX2, ZSCAN1, MBTPS2, ARMC6, PITPNM3, MARCHF9, APOOL, CRB3, SIK2, SHFL, RASL10B, CCDC188, PALM3, DHRS11, RNF112, ZNF41, GTSE1, SNN, PLXDC1, TPSB2, PACSIN2, M6PR, GAS6, ASB7, GPHN, LNX2, LTBP4, CALM3, RPS6KA6, EIF2AK4, CSNK1D, ZNRF1, UPK2, KIF5A, CYP46A1, BECN1, ASPHD2, SLC6A15, NSF, PKNOX2, THOP1, MED31, NAPB, TPM1, GNAZ, MAPK1, CDH13, SBF1, CHP1, AHSA1, REX1BD, ZNF549, TXNDC16, HAUS2, LIG3, AZU1, HLCS, GDI1, FUT1, STK35, LONP2, TOM1, GLG1, ZNF287, DNAAF2, PRPH, SREBF2, CHAF1B, OPA3, SLC25A41, MCTS2, RGS9, ZNF668, AIRE, RNF121, CEP170B, ZNF57, IGHMBP2, KRT17, ZNF587B, PYDC1, FSD1, MBD1, RNF215, KBTBD7, GSS, CHODL, RBM11, RAP2A, CSTF1, CCNE1, G6PD, NFE2L1, JKAMP, CORO2B, LPCAT4, GCH1, ARMC7, RAB9B, RHBDL3, NUAK1, PDK3, C19orf12, CEP76, SCG5, WDR7, ZNF592, IER2, PPP6R1, MED21, GPR173, NLGN4X, KNSTRN, CACNA1A, R3HDM4, NNAT, TRAPPC6B, MOV10L1, SS18L1, ADORA2A, XK, ZNF304, CTU2, C17orf100, ATXN7L3, CSNK1G2, SMIM17, ZNF653, ZBTB7A, NHSL2, EPN3, GNAL, MAGIX, AP1S2, JPT1, GABARAPL1, SAFB, QTGAL, WNT10B, TTC19, DPF1, CLTCL1, CS, PLPPR3, AKAP8, CTR9, ATP7B, RAB12, STK24, CHMP1B, GABPB1, POLR2E, DNAJC5, TFF3, POLR3F, DENND5B, SPPL3, TCF20, CITED1, NSDHL, ST8SIA2, POLR3E, EFNA2, NOMO1, PCCA, CA4, ZNF519, CBX6, CHRM4, PALM, RNFT2
Column: elife-70779-fig8-data2.xlsx-Raw_enrichment_results-Unnamed_935
Caption: of the adjusted p-value of each term. See also Figure 8—source data 1 and **Figure 8—source data 2**  Enrichment results of the genes in the consensus module (colored ‘turquoise’)

Genes (219): DOK5, FDXACB1, HRH3, MEIOB, BICD1, ICAM5, TMC2, MMP24OS, STS, BMERB1, TMEM62, HSD11B1L, KISS1R, C20orf202, ZSWIM4, NECAB2, RTL5, ECSIT, TMEM59L, SIM2, AMN1, CDR2, CA12, ZNF711, BRAP, PGBDF, RSPH14, MED16, U2AF1, RAE1, GABRB3, GABARAPL1, CHMP1B, NALCN, PLD6, SLC37A4, CDT1, DENND6B, MPND, TSPAN7, UBL4A, SLC47A1, AAGAB, FLT3, TUBB4A, GJD2, SEPTIN5, TCEA2, WNT3, SUGT1, ENO2, PEG3, KLHL42, SMIM45, SPINT2, MAP1LC3A, SKA1, EML1, UBE2I, SEC14L4, BCR, SYAP1, BAHD1, CHODL, CYP27B1, ZNF630, EIF2S3B, CACNA1A, NUMBL, ZIK1, AMBRA1, PIP4K2C, GPR137C, POLR3B, CACNA1G, LPIN2, ZKSCAN2, ASGR1, CSNK1G1, UBE2Z, RTN1, IKBKG, HRK, HACD3, ATP6V0D1, UPB1, CACNG5, PRKCG, AHNAK2, GNAO1, DACT3, FOXK2, STK24, ZNF814, THOC5, WDHD1, ZNF749, RAD51D, STAC2, C12orf43, BUB1B, NCAM2, VSTM2L, KLHDC2, SNAP25, DNMT3B, GMPR2, CCNE1, TPX2, ZSCAN18, WIZ, EIF2S1, EIF4G2, RALBP1, RUNDC1, PLCB1, SYN1, RTL8C, TM2D3, ZNF843, CBX7, HAPSTR1, ANKRD24, SIPA1L1, ZNF174, DYRK1A, PRKACA, TM9SF2, RUNDC3A, HPS4, GGA3, FLCN, TOM1L1, DLGAP1, MAP2K5, TPCN2, RTN4R, LHB, APPBP2, CHRM5, SPATS2, TXNDC11, DMXL2, POLR2E, BRSK1, RNMT, C17orf100, ANGPTL6, MAPK8IP2, BORCS8, PNMA3, FBXO33, OTUB2, ZNF554, CHAMP1, KIAA0753, ZNF416, RPRML, STT3A, RTF1, PWWP3B, DCUN1D2, GTSE1, KITLG, GABRA5, CBARP, ZNF287, CERK, NRIP1, TSHZ3, PABPC1L2B, APC2, CIC, JPT1, MTRF1, AP3D1, ZNF77, SYNDIG1, HDX, SEL1L, ELL, N4BP1, ST8SIA3, BMAL2, MPPE1, ALPK3, RETREG3, RASD2, CYGB, MRM1, LTBP4, DDX54, PDE2A, SULT4A1, ZFP1, SPRYD4, RBBP9, VPS18, LRRC28, FAM216A, SYP, TSPYL2, DDN, PTCHD1, ALG11, PACSIN2, PLCXD1, HAP1, QPCTL, MGRN1, SLC25A23, C17orf75, RAB11FIP3, AZU1, ZNRF1, CFAP410, USP7, ESCO1, POLRMT
Column: elife-70779-fig8-data2.xlsx-Raw_enrichment_results-Unnamed_936
Caption: of the adjusted p-value of each term. See also Figure 8—source data 1 and **Figure 8—source data 2**  Enrichment results of the genes in the consensus module (colored ‘turquoise’)

Paper: PMC9005191 (part 87 of 167)
